Paper: PMC10294473
Source: Rummagene, which extracts columns of genes from supplementary tables. Genes are given as human symbols even where the study used another organism, and not in the table's order.

Column: 12964_2023_1061_MOESM1_ESM.docx-6-Protein_name
Caption: Please see Additional file **1**  Additional file 1: Figure S1. Schematic of whole-exome sequencing data processing and variant identification. Figure S2. The c.-14G>A variant in CYP17A1. (A) Schematic of identification CYP17A1 as a candidate gene for CAD susceptibility. (B) Pedigrees of the family 2 with c.-14G>A mutation. CYP17A1 genotype (half filled for c.-14G>A carriers, open for wild-type individuals) are shown below each square or circle. Figure S3. CYP17A1 over-expression involved in glycometabolism. (A) Relative mRNA levels of genes related to glycolytic pathway (screened by RNA-seq) in stably expressing C987X mutation or in HEK293T cells with over-expressed CYP17A1 WT or C987X.Vector as control. (B) CYP17A1 promotes the glucose uptake in HEK293T cells. HEK293T cells transfected with plasmids were labeled with intracellular level of 2-NBDG and subjected to measurement of flow cytometry. HEK293T cells cultured in a 6-well culture plate were transiently transfected with 3μg/well of plasmids encoding CYP17A1(WT) or CYP17A1(C987X). After 48h transfection, supernatants were harvested and subjected to the detection of glucose(C) or lactate(D) using assay kits. (E) After 48h transfection, cell lysates were prepared and subjected to western blot analysis. β-actin expression was used as a loading control. The effect of CYP17A1 and C987X mutation on key enzymes of cholesterol synthase in HEK293T and Huh7 cells were detected. (F) The influence of glucose and glutamine on CYP17A1-mediated cell proliferation. HEK293T cells with transient CYP17A1 WT or C987X expression were cultured in three different media: the complete medium with both glucose (Glu+) and glutamine (Gln+); the culture medium with glucose (Glu+) but without glutamine (Gln-); the culture medium without glucose (Glu-) but with glutamine (Gln+). After 24h incubation, cell proliferation in each culture condition was evaluated by CCK8 assay. (G)ATP level was measured by an assay kit. Data are presented as mean ± SD from at least three independent experiments. (H) The expression of CYP17A1 protein in different media, detection by WB. n=3 biological repetition. *, p < 0.0.5; **, p < 0.01; ***, p < 0.005, ****, p < 0.001.n.s., no significance. Figure S4. Identification of CYP17A1-binding proteins. (A)Schematic of the work flow of immunoprecipitation (COIP) followed by tandem mass spectrometry (MS/MS). (B) The top twenty candidate proteins that specifically identified in anti-CYP17A1 IP from HEK293T cell transfected with WT plasmids sample shown in (A). Figure S5. Identification of CYP17A1 functional paths. (A) Schematic of the work flow of combine analysis of CO-IP and RNA-seq. (B) Parts of candidate gene that specifically related to functional paths shown in (A). (C-F) Functional path clusters (the color represents the difference, the deeper the more significant) and interaction network (the color of different nodes represents different clusters, the connection line represents the genetic si [...]
Genes (24): CASP14, DSP, EIF4ENIF1, EIF5A, FKBP3, HARS1, HNRNPUL2, HPRT1, KLC1, LAP3, MARCKS, MKI67, NME1, NUDC, PSMA5, PSMA6, RIOK1, SARS1, SEPTIN9, SRSF7, SRSF9, STIP1, TPI1, TTC19

Column: 12964_2023_1061_MOESM1_ESM.docx-6-Protein_name_1
Genes (25): AAAS, ABCF2, ACSL3, COPA, CUL4B, EIF3L, IPO4, LARS1, LRRC40, MCM5, MRPS22, NOMO2, NT5DC2, NUP107, PES1, PRKDC, PSMD12, RPA1, SAMM50, SRPRA, STT3A, TECR, UGGT1, UPF1, VARS1
